Paper: PMC12790998
Gene lists read by software from the paper's tables and supplementary files (Rummagene). Names were converted to human gene symbols, whatever the organism studied; row order is not kept.

Column: mmc4.xlsx-Sheet1-Cancer_Signature_Genes
Genes (42): CD3G, NEB, TMEM156, CCL3, UGT1A10, CTSW, IFI27, RDH16, DQX1, IGFL1, EPS8L3, CLEC2D, TFF2, HYAL4, NOS3, LRRIQ4, LGI4, PDCD1LG2, KLRK1, CD244, MAGEA10, SLAMF6, COX7B2, THEMIS, SBK3, MB, LRRC17, KRT14, CLVS1, ICOS, FGD5, TM4SF19, CCR5, SULT2A1, CCN5, NPC1L1, MYLK4, OTOF, F2RL3, PLA2G2A, PHGR1, GJB7
